Paper: PMC5547949
Source: Rummagene, which extracts columns of genes from supplementary tables. Genes are given as human symbols even where the study used another organism, and not in the table's order.

Column: mmr-16-03-3155.nxml--Gene
Caption: including 152 interaction pairs. The top 30 nodes with high degrees were presented in **Table III**  The top 30 nodes with higher degrees in the PPI networkc-JunATF3MYCCCNB1CDC6DDIT3IL6GADD45AIRF1FOSL1IL8RELBCEBPGEDN1ORC1GADD45BKLF4GDF15MAFFPCK2KLF6MCM10ORC6PMAIP1PPP1R15ARASSF1TNFAIP3E2F8EXO1KIF20A
Genes (30): PCK2, PMAIP1, ATF3, RELB, ORC6, GADD45B, IRF1, PPP1R15A, CXCL8, ORC1, DDIT3, E2F8, MCM10, CCNB1, JUN, MAFF, EXO1, KLF6, CEBPG, EDN1, IL6, KIF20A, MYC, KLF4, RASSF1, TNFAIP3, GADD45A, FOSL1, GDF15, CDC6
